Paper: PMC2238908
Gene lists read by software from the paper's tables and supplementary files (Rummagene). Names were converted to human gene symbols, whatever the organism studied; row order is not kept.

Column: gkm787.nxml--Abbreviation
Caption: which have critical functions in various cellular processes, such as apoptosis and transcriptional regulation. **Table 2**  A list of 30 human genes that have not been previously reported to contain promoter G-quadruplex motifsENSG00000125084ENSG00000114251ENSG00000116678ENSG00000109424ENSG00000130203ENSG00000149311ENSG00000125618ENSG00000203883ENSG00000100146ENSG00000116478ENSG00000105329ENSG00000175387ENSG00000107984ENSG00000134852ENSG00000166483ENSG00000002330ENSG00000142208ENSG00000136574ENSG00000129152ENSG00000184937ENSG00000135414ENSG00000125845ENSG00000116604ENSG00000166888ENSG00000185338ENSG00000167346ENSG00000162889ENSG00000123268ENSG00000064313ENSG00000204227
Genes (29): AKT1 APOE ATF1 ATM BAD BMP2 CLOCK DKK1 GATA4 GDF1 HDAC1 LEPR MAPK1 MEF2D MMP2 MYOD1 PAX8 RING1 SMAD2 SOCS1 SOX1 SOX10 STAT6 TAF2 UCP1 WEE1 WNT1 WNT5A WT1

Column: gkm787.nxml--Ensembl_ID
Genes (30): AKT1 APOE ATF1 ATM BAD BMP2 CLOCK DKK1 GATA4 GDF11 HDAC1 LEPR MAPKAPK2 MEF2D MMP26 MYOD1 PAX8 RING1 SMAD2 SOCS1 SOX10 SOX18 STAT6 TAF2 TGFB1 UCP1 WEE1 WNT1 WNT5A WT1
